Source: Rummagene, which extracts columns of genes from supplementary tables. Genes are given as human symbols even where the study used another organism, and not in the table's order.

Genes (91): ACAN ADSL AHDC1 ALG8 ANKRD11 ARFGEF1 ARID1B ASH1L ASXL3 ATL1 BRAF BRCA2 CACNA1C CDK13 CELF2 CHD1 CHD7 CHD8 COL2A1 CRB1 CREBBP CSNK1A1 CSNK2A1 DDX3X DIAPH1 DNM1 EFL1 EIF2B5 EIF4A1 EZH2 FOXG1 GABRA1 GNAO1 H4C5 HERC2 IQSEC2 ITPR1 ITSN1 KCNQ4 KDM6B KIF11 KIF19 KMT5B LBR LHCGR LRRC7 MAP4K4 MECP2 MED13L MYBPC3 NAA10 NALCN NFIB NR2F1 OTOA OTUD6B PHACTR1 PHKA2 PKD1 PNPO POGZ PTPN11 PUF60 PYGL RET RHO SCN1A SCN9A SEPSECS SH3TC2 SHANK3 SMARCA2 SMC3 SON STAG1 SYNM TBR1 TBX5 TCF20 TCF4 TELO2 TLK2 TP63 TRPS1 TUBA1A TUBB3 UBAP1 WAC WDR26 WDR62 ZMIZ1
Column: MGG3-9-e1836-s002.xlsx-Feuil1-Gene
Caption: Overall, a causative diagnosis was identified in 18/71 individuals (25%; Table **S1**)  Table S1  Click here for additional data file

Genes (53): ABCB4 ADAMTS17 ANAPC1 ARFGEF3 ATRNL1 BAHCC1 CASKIN2 CDON CHD8 CHRNB3 CREBBP DLG4 GABRA1 GABRA5 GABRA6 GBF1 GNB2 HCFC1 HNRNPAB HSP90AB1 IL6ST ITPR1 KCNQ5 KDM5C KIF2A KLHL15 KMT2B LZTR1 MYO10 MYO16 MYO6 NGLY1 RICTOR ROR2 SACK1E SEMA3D SEPTIN6 SETD5 SH2B1 SLC2A1 SLC35D1 SMARCA1 SRPK3 TNKS TRIO TXNL1 USP5 VPS54 WDR81 WWC1 YWHAE ZNF207 ZNF778
Column: MGG3-9-e1836-s001.xlsx-Feuil1-Gene
Caption: Table S1, Figure 1c, and nonconclusive results were obtained in 8/71 individuals (11%; Table **S2**)  Table S2  Click here for additional data file

Paper: PMC8683640
